Paper: PMC5772495
Gene lists read by software from the paper's tables and supplementary files (Rummagene). Names were converted to human gene symbols, whatever the organism studied; row order is not kept.

Column: 41467_2017_2687_MOESM9_ESM.xlsx-overlap-Unnamed_1
Caption: profiled gene expression by microarray for C021 with DOT1L knockdown, C025 with shControl, and EPZ-56**7**  Supplementary Data 7
Genes (869): ABCB5, ABCB7, ABCC2, ABHD14A, ABRAXAS1, ACAA2, ACACA, ACAT2, ACCS, ACOT8, ACSF2, ACSL3, ACTG2, ACTR1B, ADA, ADAM23, ADD3, ADGRA2, ADGRG1, ADGRL1, AGA, AGPAT5, AGTRAP, AHCYL2, AIG1, AIM2, AK3, AKAP7, ALAD, ALDH1A1, ALDH7A1, ALDOC, ALOX5AP, AMN1, AMT, ANKRD28, ANXA4, APBB1, APH1B, APOBEC3C, APOL1, ARFIP1, ARG2, ARHGAP42, ARHGEF40, ARHGEF6, ARID4A, ARL4C, ARL6IP5, ARMCX2, ARNT2, ARPC1B, ARRB1, ARRB2, ASF1B, ASH2L, ASMTL, ASPH, ATF7IP2, ATOH8, ATP6V0D2, ATP6V0E2, ATPAF1, ATRNL1, ATXN3, AZGP1, B3GALT1, BAG2, BAZ2B, BBS2, BBS9, BCAM, BCHE, BCKDHB, BCL3, BDH2, BEND6, BFSP1, BHLHE40, BHLHE41, BLVRA, BMAL2, BMPR1A, BNC2, BNIP3L, BPHL, BRIP1, BST2, BTBD2, BTBD8, BTN2A2, BTN3A1, BTN3A2, C12orf57, C14orf93, C18orf54, C1QTNF6, C1R, C1RL, C1orf21, C3AR1, C9orf72, CA11, CABYR, CACNA2D1, CALHM5, CAPN3, CAPN5, CAPRIN2, CARF, CASP6, CASP8, CAVIN3, CCDC112, CCDC14, CCDC15, CCDC28B, CCDC91, CCL5, CCN5, CCNB2, CCNB3, CCNG1, CCNG2, CD46, CD47, CD68, CD74, CDC50A, CDC7, CDCA7L, CDH3, CDKN2C, CDON, CEBPD, CELSR2, CEP135, CEP57, CEP70, CERT1, CETN2, CFDP1, CHEK2, CHMP2A, CHST12, CIAO2A, CITED4, CKLF, CLGN, CLU, CLYBL, CMC4, CNIH2, CNOT12, CNPY2, COL1A1, COMMD4, COMMD7, COPG2, CPA4, CPS1, CRISPLD1, CROT, CRYL1, CSF3R, CSRP2, CST1, CST2, CST3, CSTPP1, CTBS, CTH, CTPS2, CTSF, CTSO, CTSV, CUEDC2, CXXC5, CYB5A, CYBRD1, CYFIP2, CYP21A2, CYP27A1, CYP51A1, DALRD3, DBP, DBT, DCHS1, DCK, DCLK1, DCN, DCT, DCUN1D1, DCXR, DDX60, DEMA1, DENND2B, DENND4A, DENND6B, DEPDC1B, DEPDC4, DERA, DGAT1, DGKA, DHCR24, DHCR7, DHRS13, DHRS3, DIPK1A, DIPK1B, DIPK2A, DLG3, DLL3, DMKN, DNAJC18, DNAJC4, DNPH1, DOCK11, DOK4, DPY19L4, DPYSL3, DRC9, DTX3L, DYNC2I2, DZIP3, EBP, ECM1, EDNRB, EEIG2, EEPD1, EFHC1, EFNA1, ELAVL4, ELOVL7, ENO2, ENPP4, ENTREP1, EPHA3, EPHX1, EPN2, ERAP2, ERBB2, ERBB3, ERG28, ERO1A, ETAA1, ETFB, ETNK2, EXOC4, F3, F8A1, FABP7, FADS1, FADS2, FADS3, FAM149B1, FAM167B, FAM20C, FAM229B, FAM234B, FARP2, FAXDC2, FBN1, FBXL2, FBXO27, FBXO43, FBXO9, FCHO2, FCRLA, FDFT1, FDPS, FECH, FGD1, FIG4, FKBP7, FLG, FLT3LG, FMO4, FOXP1, FRMD4B, FSTL1, FSTL5, FUZ, FXYD7, FYB1, FYCO1, GAA, GAB1, GAB2, GALC, GALK1, GALNT3, GBP1, GBP2, GBP4, GDF11, GDPD5, GFRA2, GGH, GH2, GLB1, GLDC, GLMP, GLTP, GLUL, GM2A, GNAO1, GNE, GNG7, GNPDA2, GNPTAB, GNPTG, GOLGA7, GOLM1, GPAM, GPM6B, GPR137C, GPR37, GPRC5B, GRAP2, GRN, GSN, GSTA4, GTPBP8, GUCY1B1, GUSB, GXYLT2, H2AC21, H2BC15, H4C1, HACD1, HAPLN3, HAS2, HCFC1R1, HDAC6, HDHD2, HERC5, HERC6, HES7, HEY2, HFE, HIBADH, HINT2, HLA-DMA, HLA-DMB, HLA-DPA1, HLA-DPB1, HLA-DRA, HLA-DRB1, HLA-DRB5, HLTF, HMGCR, HMGCS1, HMGN5, HMMR, HNMT, HOXA2, HPSE2, HSD17B14, HSD17B4, HSD17B8, HSD3B7, HSPA2, HSPB6, HYKK, IAH1, ID3, IDH1, IDH2, IDI1, IFI16, IFI27L1, IFI27L2, IFI30, IFI35, IFI6, IFIT3, IFIT5, IFITM3, IFT57, IFT74, IFT80, IFT81, IFT88, IFTAP, IGFBP6, IGSF11, IGSF8, IL13RA1, IL1RAP, IMPA2, INPP5F, INSIG1, IQCK, IQGAP2, ISCA2, ISYNA1, ITFG1, ITGA2, ITGA9, ITGAV, ITGB8, IVNS1ABP, JUND, KAT2B, KCNIP3, KCNJ10, KCNJ13, KCNK2, KCNS3, KCTD1, KCTD18, KDELR3, KIAA0930, KIF15, KIF3A, KIF3C, KIT, KLC4, KLHDC2, KLHL41, KLHL5, KLRC1, KREMEN1, KRT81, KYAT3, L1CAM, LAMA4, LANCL1, LAPTM5, LARGE1, LCP1, LDLR, LGR4, LIG1, LINGO1, LIPA, LMBRD1, LMLN, LONRF1, LPCAT2, LPCAT3, LPIN1, LRATD2, LRMDA, LRRC20, LRRC49, LRRCC1, LSAMP, LSS, LTA4H, LTBP1, MAGEA12, MAN2A2, MANBA, MANEA, MAOA, MAP2K6, MAP3K3, MAP4K5, MARVELD1, MATN2, MBOAT2, MBTD1, MCCC1, MCUB, MDK, MED11, MELK, MELTF, METTL27, MFGE8, MFSD6, MGAT4A, MGMT, MGST3, MIGA1, MIS18BP1, MISO1, MLLT3, MMAB, MMP16, MMP2, MMUT, MNS1, MNX1, MOSPD3, MOXD1, MPDZ, MPP1, MPPED2, MPV17, MPZ, MPZL1, MR1, MREG, MRPL42, MSRB2, MT1X, MTFMT, MTMR11, MVB12B, MVD, MVK, MYB, MYLIP, NAB1, NAPEPLD, NAPRT, NAXE, NCAM1, NDC80, NDRG1, NDRG3, NEIL3, NEK4, NEMP2, NFE2L3, NHLRC3, NICN1, NIPAL3, NIPSNAP1, NIPSNAP2, NLGN1, NLGN2, NMT2, NPL, NR2C2AP, NRGN, NRM, NRN1, NRSN2, NTAN1, NTPCR, NUDT14, NUP210, NUSAP1, OAS1, OCA2, ODF2L, OGFRL1, OLFML2B, OPTN, ORAI3, OSBPL1A, P2RX7, PAAF1, PABPC4L, PACSIN3, PAFAH1B3, PAK1, PAN2, PAPSS1, PAQR8, PARP3, PARP9, PBXIP1, PCGF3, PCIF1, PCMTD2, PCYT2, PDE3B, PDK1, PDK3, PDP1, PEG10, PFKFB4, PGAP1, PGD, PGM2L1, PGPEP1, PHEX, PHF21A, PHLPP1, PHPT1, PHYH, PI4K2B, PIGK, PIGU, PIK3C2B, PKIA, PKNOX2, PLAAT3, PLBD1, PLCD4, PLCE1, PLCXD1, PLD1, PLD3, PLEKHA2, PLEKHF2, PLEKHH2, PLOD2, PLP1, PLS3, PLSCR1, PLTP, PNPLA3, PODXL, POLE2, POLR3GL, PPDPF, PPIA, PPP2R2B, PRCP, PRELP, PRKD1, PRMT9, PROS1, PRPS2, PRUNE1, PSIP1, PSMB9, PSMD10, PTGR1, PTGR2, PTPN22, PTPRZ1, PUDP, PXK, PXMP2, PXMP4, PYCARD, PYROXD2, QPCT, QPRT, RAB27A, RAB38, RAB5B, RAB6B, RABL3, RAC1, RAC3, RADX, RASD2, RASGRP1, RASSF2, RBL2, RBM41, RBM43, RDH11, REEP6, RETREG1, RGL2, RHOT1, RHPN2, RIGI, RLIG1, RNASEH2B, RNF150, ROBO1, ROGDI, RPE65, RPS15A, RRAGB, RRAS, RUFY1, S100A16, SAT1, SC5D, SCAMP1, SCCPDH, SCD, SCP2, SCPEP1, SCUBE2, SDC1, SDC2, SDCBP, SELENOW, SEMA3B, SEMA4G, SENP7, SERPINA3, SERPINA5, SERPINB6, SESN3, SH3BGRL, SH3D19, SH3GL2, SHC4, SHISA4, SHMT1, SHOX2, SIAE, SIDT2, SLAIN1, SLC12A2, SLC12A8, SLC16A5, SLC25A1, SLC25A23, SLC25A27, SLC26A4, SLC27A3, SLC30A4, SLC37A4, SLC39A10, SLC44A1, SLC44A2, SLC48A1, SLC66A3, SLC67A1, SLC9A7, SLX4IP, SMARCA1, SMARCA2, SMARCD2, SMIM14, SMPD1, SMYD3, SNTB1, SNX16, SOX4, SPAG7, SPATA20, SPC24, SPIN4, SPOCD1, SQLE, SQOR, SRBD1, SREBF1, SREBF2, SRGN, SRPX2, SRR, SSBP2, SSBP4, SSH3, SSX2IP, ST3GAL5, ST6GALNAC2, ST6GALNAC3, STEAP3, STING1, STK32A, STK38L, STK39, STON1, STRIP2, STX7, SUSD1, SYNGR1, SYNJ2BP, SYT11, TAPBPL, TAPT1, TBC1D32, TBC1D8B, TCEAL8, TCN1, TCN2, TCTN2, TEAD2, TENT5D, TET1, TF, TGDS, THBS2, THBS3, THRA, TLCD4, TLE1, TLNRD1, TLR3, TM4SF1, TM7SF2, TMBIM4, TMEM107, TMEM120A, TMEM132A, TMEM143, TMEM144, TMEM14A, TMEM14C, TMEM160, TMEM170B, TMEM171, TMEM229B, TMEM243, TMEM51, TMEM54, TMEM59, TMEM86A, TMPRSS5, TMTC4, TMX4, TNFRSF21, TNFSF10, TNS1, TNS2, TOP2A, TOP6BL, TP53BP2, TP53INP2, TPCN1, TPP1, TRAPPC1, TRERF1, TRIM2, TRIM5, TRIM6, TRIM9, TRMT11, TRO, TRPC1, TRPM4, TRPM8, TSHZ3, TSKU, TSPAN10, TSPAN13, TSPAN3, TSPAN31, TSPAN7, TTLL1, TTLL7, TUBA1A, TUBA4A, TUBB2B, TUBG2, TWIST1, TXNDC16, TXNIP, UBE2D4, UBE2L6, UBL3, UBL7, UBXN2B, UCN2, UGP2, UGT8, UNK, UPB1, USP21, USP48, USP51, VAMP3, VANGL2, VEPH1, VWA5A, WASHC3, WDR41, WDR44, WDR47, WDR54, WRNIP1, YAP1, YPEL5, ZBTB25, ZBTB3, ZC3H6, ZCCHC24, ZDHHC12, ZFP90, ZNF248, ZNF25, ZNF30, ZNF300, ZNF362, ZNF514, ZNF566, ZNF680, ZNF718, ZNF792, ZP3, ZSCAN30, ZYG11B

Column: 41467_2017_2687_MOESM8_ESM.xlsx-Sheet1-Unnamed_1
Caption: profiled gene expression by microarray for C021 with DOT1L knockdown, C025 with shControl, and EPZ-5**6**  Supplementary Data 6
Genes (25): CCNH, CDK7, CETN2, DDB1, DDB2, ERCC1, ERCC2, ERCC3, ERCC4, ERCC6, ERCC8, GTF2H1, GTF2H3, GTF2H4, LIG1, MMS19, MNAT1, RAD23A, RAD23B, RPA1, RPA2, RPA3, XAB2, XPA, XPC
